Gene lists read by software from the paper's tables and supplementary files (Rummagene). Names were converted to human gene symbols, whatever the organism studied; row order is not kept.

Genes (5): CCDC80, LAT2, SERPINA5, PPL, SLC7A7
Column: fpubh-09-818614.nxml--Unnamed_0
Caption: to have substantial association with carbon emissions in short-run, with a coefficient value of 0.10**8**  Results of CS-ARDL short run testDV: EGCPTURBLPILABECM -1DV: CEPPLPCI

Paper: PMC8814309
